Paper: PMC9365812
Source: Rummagene, which extracts columns of genes from supplementary tables. Genes are given as human symbols even where the study used another organism, and not in the table's order.

Column: 41467_2022_32487_MOESM5_ESM.xlsx-ST2b-Unnamed_4
Caption: Endosome-to-lysosome maturation can regulate the balance between lysosomal degradation and extracellular vesicle (EV) secretion4**2**  Supplementary Data 2
Genes (38): CHMP4B, CD63, EPS15L1, RPL22, COL6A3, ITGA2, ITGB6, VPS4A, CHMP5, CD81, CD9, ERBB4, ITGA5, APOB, VPS4B, CHMP1A, CD59, EPS15, ADAM10, EPCAM, CHMP1B, IGFBP5, TFRC, CHMP3, ITGB1, CHMP4C, CHMP2A, SDC1, MFGE8, SDCBP2, MITD1, CHMP2B, CD82, ANXA6, TUBB6, ITGA3, IST1, SDCBP
